Source: Rummagene, which extracts columns of genes from supplementary tables. Genes are given as human symbols even where the study used another organism, and not in the table's order.

Genes (43): RNASE6, BHLHA9, LYZ, H2AC4, FLI1, CYP3A7, H2BC3, H2AC21, PSG8, ANPEP, ANKRD2, HSPA6, H2AC7, UGT1A4, PSG1, H2BC14, SYT15, H3C4, CEACAM6, IL1R1, RET, PLXNA4, PLA2G5, SEMA5A, PSG9, TRARG1, A2M, PSG4, CYP26A1, CA6, H1-5, DPP4, PLA2G2F, SEMA3G, H2AC13, IL2RA, PSG6, FER1L5, GLP1R, EDNRB, ASB16, H4C11, IL1R2
Column: GR2022-2907554.nxml--Name
Caption: = 9, and H4C11 (degree = 9) had higher degrees in the PPI network (**Table 2**)  Degree of nodes in the protein-protein interaction networkH2BC14H2BC3H4C11H2AC21H3C4H1-5H2AC4H2AC13H2AC7PSG1LYZDPP4FLI1PSG4ANPEPCEACAM6CYP26A1UGT1A4CYP3A7SNORD10HSPA6IL1R1IL1R2IL2RAPLXNA4PSG6PSG8A2MANKRD2ASB16BHLHA9TRARG1CA6GLP1REDNRBRETSNORA63FER1L5SYT15RNASE6PLA2G2FPLA2G5SEMA3GSEMA5APSG9

Paper: PMC9640266
